Gene lists read by software from the paper's tables and supplementary files (Rummagene). Names were converted to human gene symbols, whatever the organism studied; row order is not kept.

Genes (6): CA14, CA9, CA4, CA2, CA12, GAPDH
Column: v1.xml-Table_1-Gene

Paper: PMC2873695
